Gene lists read by software from the paper's tables and supplementary files (Rummagene). Names were converted to human gene symbols, whatever the organism studied; row order is not kept.

Genes (13): RPS18, RPS16, RPS13, RPS20, RPS15, RPS5, RPS23, RPS24, RPS21, RPS17, PSMD1, RPS25, RPS19
Column: pharmaceutics-14-02108.nxml--Surface
Caption: of each external surface was determined, and the calculated L values are listed in **Table 3**  Calculated L values of each surfaceS1S2S3S4S5S6S7S8S9S10S11S12S13S14S15S16S17S18S19S20S21S22S23S24S25

Paper: PMC9610069
